Source: Rummagene, which extracts columns of genes from supplementary tables. Genes are given as human symbols even where the study used another organism, and not in the table's order.

Genes (6): PTGS2 IL6 IL2 IL4 IL13 IL18
Column: oncotarget-06-28607.nxml--Gene_symbol
Caption: As described Wu et al. [**1**]  A list of primers in qRT-PCR analysis of mRNA expression of the inflammatory mediatorsNF-κBTNF-αCOX-2IL-1βIL-2IL-4IL-6IL-8IL-13IL-18β-actin

Paper: PMC4745680
